Paper: PMC4163169
Source: Rummagene, which extracts columns of genes from supplementary tables. Genes are given as human symbols even where the study used another organism, and not in the table's order.

Column: 12985_2013_2486_MOESM4_ESM.docx-0-Gene_symbol
Caption: the transcriptional level, genome-wide transcription was measured in chronically, acutely infected and non-infected control CD**4**  Additional file 4: Changes in gene expression in chronically and acutely SIV- infected C8166 T cells. The file lists up- and downregulated genes in chronically and acutely SIV-infected C8166 cells and the degree of regulation (changes in gene expression, log2 transformed from fold changes, versus mock-infected control cells). (DOCX 28 KB)
Genes (318): ABCA8, ACTA2, ADAM19, ADARB1, AGFG1, AHNAK, AICDA, AIM2, AKR1C1, AKR1C2, ANG, ANGPT2, ANXA4, ANXA8L1, AP1G2, APOBEC1, AQP9, ARHGAP8, ARID3A, ASB1, ASMTL, ASTN2, ATP6V0E2, ATR, BACE2, BARD1, BCOR, BHLHE40, BLK, BMP7, BUB1, CA2, CA9, CADM1, CAV1, CBFA2T3, CCL17, CCL22, CCNA2, CCND2, CCR7, CD200, CD247, CD4, CD44, CD9, CDH7, CEBPA, CENPE, CIITA, CLIC5, CNIH3, CNR1, COL5A3, COTL1, CPNE3, CR2, CRAT, CSRP2, CTBP2, CTDSPL, CTNND2, CTSC, CYB5A, DCAKD, DCTN1, DDAH1, DDX1, DESI2, DGKB, DNAJB2, DNAJB9, DNAJC12, DRAM1, DSG3, DUSP1, DUSP5, DUSP7, DUSP8, DYRK2, EHD1, EIF4ENIF1, ELANE, ELL3, ELMO1, EMP3, ERBB4, ERO1B, ESYT1, ETV4, F12, FAIM, FAM171A1, FAM174B, FARS2, FHL2, FKBP11, FNTB, FOXF2, FUCA1, FUT4, FUT7, FXYD2, GABRR2, GADD45B, GAS2L1, GATA4, GDF15, GNRHR, GPATCH2L, GPER1, GPR132, GPR137B, GPR171, GRM1, GSTK1, H2AC18, H2AC25, HBG2, HEBP1, HLA-DMA, HLA-DMB, HLA-DPA1, HLA-DPB1, HLA-DQB1, HLA-DRA, HLA-DRB1, HLA-DRB4, HOMER3, HPCAL1, HSPA4L, ID1, ID2, IDH2, IFITM1, IFNA16, IGF2, IGFBP2, IGFBP3, IL15RA, IL17RB, IL1A, IL32, INPP5D, IPCEF1, IQGAP1, ISG20, ITM2C, JARID2, KDM5B, KHDRBS1, KIF11, KLF12, KLF7, KRT7, KYNU, LAMA5, LAPTM5, LARGE1, LDLRAD4, LILRB3, LTA, LZTFL1, MAFB, MAGED1, MANBA, MAOB, MAP4K4, MAPT, MARCHF3, MARCKSL1, MBD2, MCAM, MCM7, MKI67, MLF1, MMP3, MOCOS, MPST, MRPL19, MRPS11, MS4A1, MSH2, MSH6, MSR1, MVD, MYO10, MYRF, MZB1, N4BP2L1, NCAPG2, NCK2, NCOA3, NCOR2, NDC80, NDUFA10, NDUFAF7, NEBL, NEURL1, NID2, NRGN, NSD2, NUP205, NUSAP1, OPN3, OTULINL, P2RY1, P4HA2, PALM2AKAP2, PATZ1, PAX4, PBK, PDIA5, PDLIM2, PDS5A, PHC1, PILRB, PISD, PKD2, PLAAT1, PLAU, PLPP3, PLS3, PPM1A, PPP1CB, PPP1R15A, PPP1R7, PRG2, PSMC2, PTGS2, PTPN22, PTPRF, PTPRK, PTPRN2, RAB20, RAB27A, RAP1GAP2, RASGRP1, RBM14, RBM47, RELN, RFX3, RGS1, RHOBTB3, RNASE4, RNF114, RNFT2, RPL17, RPS6KA2, RRM2, RTN4, RUNX2, S100A10, S100A13, SCHIP1, SCML1, SERPINB9, SFI1, SFN, SH3BP4, SLC43A1, SLC9A2, SLIT2, SMAD1, SNAP25, SPATS2L, SRGN, SRI, ST3GAL5, STAR, STARD5, STAT6, STK17A, SUPT3H, SV2B, SWAP70, TBC1D1, TBL1XR1, TCF4, THEMIS2, TIA1, TIGD6, TIMP1, TIMP3, TIPARP, TLL1, TMEM14A, TMEM184B, TMEM45A, TMSB15B, TMX4, TNFRSF1B, TNFRSF21, TNFSF4, TNNI2, TOPORS, TP63, TRIB1, TRIM10, TRIP12, TRIP6, TSC2, TSPAN14, TUBD1, UBE2L6, VOPP1, WAPL, WDHD1, WHRN, XPO1, ZBTB18, ZCCHC2, ZDHHC17, ZFTRAF1, ZMYM2, ZNF638, ZNF83, ZNF91

Column: 12985_2013_2486_MOESM4_ESM.docx-1-Gene_symbol
Genes (30): ANKZF1, ARHGEF12, ATG16L1, ATP10A, BAZ2A, C1RL, CCL22, CDC42EP4, CNGB1, DNAJB9, DOP1A, DSC3, DUSP5, EHD1, ERBB3, FSTL3, GADD45B, GHR, ID2, LRRC32, MTRF1L, OR2W1, PDE4B, PGM3, RNF170, SMAD4, SUN1, TCP11, TJP2, ZBTB7A

Column: 12985_2013_2486_MOESM7_ESM.xlsx-Sheet1-gene_symbol
Caption: S1 lists the top 20 upregulated hubs (for the downregulated hubs, see Additional file **7**)  Additional file 7: Table S2: Top downregulated hubs in the chronic SIV infection of C8166 T cells predicted by the ICF. (XLSX 12 KB)
Genes (20): ATR, BARD1, BUB1, CCNA2, CD4, DCTN1, FHL2, IGFBP3, IQGAP1, MCM7, MSH2, NCOR2, PSMC2, RTN4, SFN, SMAD1, STAT6, TRIP6, TSC2, XPO1

Column: 12985_2013_2486_MOESM6_ESM.xlsx-Sheet1-gene_symbol
Caption: the affected protein-protein network, we could identify the most significantly affected hubs. Additional file **6**  Additional file 6: Table S1: Top upregulated hubs in the chronic SIV infection of C8166 T cells predicted by the ICF. (XLSX 12 KB)
Genes (20): CAV1, CCND2, CD247, CD44, CEBPA, ERBB4, GATA4, INPP5D, KHDRBS1, LAPTM5, MAP4K4, MAPT, NCK2, NCOA3, PHC1, PPM1A, PPP1R15A, PTPRF, RUNX2, SERPINB9

Column: 12985_2013_2486_MOESM8_ESM.xlsx-Sheet1-gene_symbol
Caption: that p53, E2F1 and c-Myc play important roles in the HIV viral replication cycle [6**8**]  Additional file 8: Table S3: Top ‘hidden’ key regulators in chronically SIV-infected C8166 T cells predicted by the ICF. (XLSX 12 KB)
Genes (13): ATF2, CREB1, E2F1, E2F4, EGR1, ETV4, KLF11, MAX, MYC, POLR2A, RBL2, RFX3, TP53

Column: 12985_2013_Article_2486.nxml--Gene
Caption: expression were significantly reduced in chronically SIV-infected T cells (Figures 5, 6 and Table **2**)  Real-time RT-PCR analysis of suspected key components of the response to chronic SIV-infectionCav-1CCL3CCR5CD3ZCD4CD44Fut-7IL2-RA
Genes (5): CCL3, CCR5, CD247, CD4, CD44
